Source: Rummagene, which extracts columns of genes from supplementary tables. Genes are given as human symbols even where the study used another organism, and not in the table's order.

Genes (7): B2M, GAPDH, GRIA1, GRIA2, GRIA3, GRIA4, HPRT1
Column: life-14-00625.nxml-Table_2-Target

Paper: PMC11123496
